Source: Rummagene, which extracts columns of genes from supplementary tables. Genes are given as human symbols even where the study used another organism, and not in the table's order.

Genes (336): ABCA1, ACKR2, ADM, ADM2, AGRN, AGRP, ANGPT2, APELA, APLNR, APOA1, APOA2, APOB, APOE, APP, AR, ARTN, ATP6AP2, AXL, BDNF, BTC, BTLA, C3, C5, CADM1, CADM3, CALCA, CALCB, CCK, CCL1, CCL11, CCL2, CCL22, CCL24, CCL25, CCL5, CCR2, CCR3, CCR4, CCR5, CCR6, CCRL2, CD160, CD226, CD27, CD28, CD36, CD40, CD40LG, CD44, CD46, CD6, CD72, CD74, CD80, CD96, CDH1, CDH2, CDH3, CDH5, CDH6, CLU, CMKLR1, CMKLR2, COL10A1, COL11A1, COL11A2, COL12A1, COL13A1, COL14A1, COL15A1, COL16A1, COL17A1, COL18A1, COL19A1, COL1A1, COL1A2, COL20A1, COL22A1, COL24A1, COL26A1, COL27A1, COL28A1, COL3A1, COL4A1, COL4A2, COL4A3, COL4A4, COL4A5, COL4A6, COL5A1, COL5A2, COL5A3, COL6A1, COL6A2, COL6A3, COL6A5, COL6A6, COL7A1, COL8A1, COL8A2, COL9A1, COL9A3, CRHR2, CRLF2, CRTAM, CSF1R, CSF3, CSPG4, CTLA4, CX3CR1, CXCL10, CXCL11, CXCL12, CXCL13, CXCL14, CXCR3, CXCR6, DHH, DLK1, DLL1, DLL3, DLL4, DPP4, DRD4, DSC2, DSCAM, DSG2, EFNA1, EFNA2, EFNA4, EFNA5, EFNB2, EGFR, EPHA1, EPHA2, EPHA3, EPHA4, EPHB1, EPHB2, EPHB3, EPHB4, EPHB6, EPO, ERBB2, ERBB3, ERBB4, EREG, ESAM, FAS, FBN1, FCER2, FGF1, FGF10, FGF17, FGF2, FGF7, FGFR1, FGFR2, FGFR3, FLT1, FLT3, FLT4, FN1, FRZB, GAST, GDF11, GDF9, GDNF, GNRH1, GNRHR, GPR15LG, GPR37L1, HTR1B, HTR1D, HTR1F, HTR2A, HTR2B, HTR4, HTR6, HTR7, ICAM1, IFNG, IGF1, IGFBP3, IHH, JAG1, JAM2, JAM3, KDR, KIT, L1CAM, LAG3, LAMA3, LAMC1, LGALS3, LGR4, LGR5, LRP5, LRP6, LRPAP1, LTA, LTBR, MADCAM1, MDK, MERTK, MET, NECTIN1, NECTIN2, NGF, NGFR, NMU, NOTCH1, NOTCH2, NOTCH3, NOTCH4, NPS, NRG1, NRG2, NRG3, NRP1, NRP2, NRTN, NTF3, NTF4, NTN1, NTRK1, NTRK2, NTS, OXT, PDCD1, PDGFB, PDGFRB, PECAM1, PENK, PLAU, PLAUR, PLXNB1, PLXNB2, PLXNC1, PODXL, POMC, PPBP, PROC, PROKR1, PSPN, PTGER1, PTGER2, PTGER3, PTGER4, PTGFR, PTGIR, PTHLH, PTN, PTPRC, PTPRS, PVR, RAMP3, RBP4, RELN, RLN3, ROBO3, RORB, RSPO1, RSPO3, RXFP2, SCT, SELE, SELL, SELP, SEMA3E, SEMA4A, SEMA5A, SEMA7A, SFRP1, SFRP2, SFRP4, SFRP5, SHH, SLIT1, SLIT2, SPN, SPP1, SSTR2, TAC1, TACR3, TBXA2R, TEK, TF, TFRC, TGFB1, TGFB2, TGFB3, THBS1, THPO, THRA, THRB, TIGIT, TNC, TNF, TNFRSF11B, TNFRSF13B, TNFRSF13C, TNFRSF17, TNFRSF21, TNFRSF8, TNFSF11, TNFSF12, TNFSF13, TNFSF14, TNFSF15, TNFSF18, TNFSF4, TNFSF9, TREML2, TSLP, TULP1, TYRO3, TYROBP, UNC5B, UNC5C, UNC5D, VCAM1, VEGFA, VEGFD, VTN, WIF1, WNT1, WNT11, WNT2, WNT2B, WNT4, WNT5A, WNT5B, WNT7A, WNT7B, WNT9A
Column: 41419_2025_7361_MOESM6_ESM.xlsx-Supp_table_7-gene_a; 41419_2025_7361_MOESM6_ESM.xlsx-Supp_table_8-gene_a

Genes (319): ACKR1, ACKR3, ACKR4, ADM, AGRN, ALCAM, ALK, AMH, ANGPT1, ANGPT4, APLN, APLNR, APOA1, APOBR, APP, AR, AREG, BDNF, BMP15, BMP2, BMP4, BMP5, BMP6, BMP7, BMPR1A, BTC, C3AR1, C5AR1, C5AR2, CADM1, CADM3, CADM4, CCKBR, CCL11, CCL17, CCL2, CCL20, CCL26, CCL5, CCL7, CCR2, CCR3, CCR4, CCR5, CCR8, CCR9, CD177, CD22, CD226, CD24, CD274, CD276, CD34, CD36, CD38, CD40LG, CD44, CD70, CD80, CD86, CD96, CDH2, CDH3, CDH5, CDH6, CLCF1, CNR1, CNR2, CNTN1, CR2, CSF1, CSF3R, CX3CL1, CXCL12, CXCL16, CXCL9, CXCR2, CXCR3, CXCR4, CXCR5, CYSLTR1, CYSLTR2, DCC, DKK2, DLK1, DLL3, DLL4, DPP4, DSC3, DSG2, EFNA4, EFNA5, EFNB1, EFNB2, EFNB3, EGF, EGFR, EPB41L1, EPGN, EPHA1, EPHA2, EPHA3, EPHA4, EPHA5, EPHA7, EPHB1, EPHB3, EPHB4, EPOR, ERBB3, ERBB4, ESAM, ESR1, ESR2, FASLG, FGF20, FGF22, FGF9, FGFR1, FGFR2, FGFR3, FGFR4, FGL1, FLT1, FLT3LG, FLT4, FRZB, GAS6, GDF10, GDF11, GDF3, GDF6, GDF7, GLG1, GNRHR, GPER1, GPR55, HBEGF, HFE, HGF, HHIP, HRH1, HRH2, HRH4, IGF1, IGF1R, IHH, IL15, IL17C, IL17F, IL18, IL19, IL1A, IL1B, IL1RN, IL33, IL34, IL4, IL6, INHA, ITGAL, JAG1, JAG2, JAM3, KDR, KITLG, KLRG1, L1CAM, LGR4, LGR6, LIF, LRP8, LTB, LTB4R, LTB4R2, LTBR, MC4R, MC5R, MERTK, MPL, MRC1, NCAM1, NDP, NECTIN1, NECTIN2, NECTIN3, NECTIN4, NELL2, NGFR, NMUR1, NMUR2, NOTCH1, NOTCH2, NOTCH3, NOTCH4, NPSR1, NR1H2, NR1H3, NR1H4, NR1I2, NR3C2, NRG1, NRG4, NSMF, NTF3, NTF4, NTN1, NTN4, NTRK1, NTRK2, NTRK3, OPRD1, OPRM1, OSM, OXTR, PDCD1LG2, PDGFD, PDGFRB, PGF, PGR, PLAUR, PLXNB3, PLXND1, PODXL2, PPARA, PROCR, PROK2, PSAP, PTH1R, PTH2R, PTPRS, PTPRZ1, RARRES2, REN, RLN3, ROBO1, ROBO2, ROR1, ROR2, RORA, RORC, RSPO1, RSPO3, RXFP1, SCTR, SELE, SELL, SELPLG, SEMA3A, SEMA3C, SEMA3F, SEMA4C, SEMA4D, SEMA4G, SEMA6A, SEMA6D, SEMA7A, SFRP1, SFRP2, SFRP4, SFRP5, SHH, SIGLEC1, SIGLEC15, SORL1, SORT1, SOSTDC1, SPN, SST, STRA6, SUSD2, TAC3, TACR1, TEK, TF, TFR2, TGFA, TGFBR3, THBS2, THRB, TIGIT, TMEM219, TNFRSF11A, TNFRSF12A, TNFRSF14, TNFRSF17, TNFRSF18, TNFRSF1A, TNFRSF1B, TNFRSF25, TNFRSF4, TNFRSF9, TNFSF10, TNFSF11, TNFSF13, TNFSF13B, TNFSF8, TYRO3, UCN2, UNC5A, UNC5B, VDR, VEGFA, VEGFB, VEGFC, VLDLR, WIF1, WNT1, WNT10A, WNT11, WNT2, WNT2B, WNT4, WNT5A, WNT5B, WNT6, WNT7A, WNT7B, WNT9A
Column: 41419_2025_7361_MOESM6_ESM.xlsx-Supp_table_7-gene_b; 41419_2025_7361_MOESM6_ESM.xlsx-Supp_table_8-gene_b

Paper: PMC11770131
